Gene lists read by software from the paper's tables and supplementary files (Rummagene). Names were converted to human gene symbols, whatever the organism studied; row order is not kept.

Genes (1224): ABCA4, ABCA8, ABHD15, ABHD3, ABI3BP, ABL1, ABO, ABRACL, ACAD9, ACAN, ACAP1, ACCS, ACO1, ACOXL, ACP3, ACSF3, ACSL4, ACTG2, ACTR8, ACVR2B, ADA2, ADAMTS8, ADGRL2, ADH1B, ADHFE1, ADI1, ADRB3, AFF1, AFF4, AGA, AGBL1, AGO3, AGPAT5, AKAP9, AKR1C3, AKT2, ALAD, ALCAM, ALDH7A1, ALOX5, AMHR2, AMPD3, ANK2, ANKRD13B, ANKRD23, ANKRD36, ANKRD36B, ANLN, ANO6, ANXA2, AP2A2, APAF1, APBB3, APOLD1, AQP8, ARFGEF1, ARGLU1, ARHGAP21, ARHGAP24, ARHGAP31, ARHGAP5, ARHGEF2, ARHGEF28, ARHGEF4, ARID5B, ARMCX1, ARMCX2, ARMCX3, ARMCX4, ARPC2, ARSA, ARSD, ASAP1, ASB13, ASH1L, ASPG, ASPN, ATM, ATP1A1, ATP6V1D, ATRAID, AVEN, AXL, B3GALT5, B3GNT7, B3GNT9, B9D2, BACE1, BANP, BCAS1, BCAS2, BCAT1, BCL2, BHLHE22, BICD1, BLID, BLVRA, BMP8B, BMPR2, BMX, BORCS6, BPNT2, BRCC3, BRDT, BRI3, BRIX1, BSN, BTC, BTN3A1, BTN3A3, BUB3, C11orf65, C11orf71, C11orf96, C14orf93, C17orf78, C1QTNF3, C1orf115, C1orf141, C1orf54, C2CD2L, C2orf15, C2orf42, C2orf66, C5, C6orf62, C8orf58, CA10, CABLES2, CACHD1, CACYBP, CADM1, CALD1, CALHM2, CALM1, CAMSAP3, CAPN14, CAPS2, CAPZA1, CASP8, CAST, CAT, CAVIN2, CCDC117, CCDC125, CCDC157, CCDC172, CCDC32, CCDC59, CCDC69, CCDC8, CCDC88C, CCDC91, CCIN, CCNT1, CCR9, CD164, CD200, CD200R1, CD276, CD36, CD63, CDADC1, CDC42, CDCA7L, CDH11, CDH17, CDH2, CDK11B, CDK13, CDKAL1, CDKN1C, CEACAM8, CEP192, CEP290, CEP295, CEP85, CERS1, CFH, CFI, CFLAR, CGRRF1, CHCHD10, CHCHD4, CHD2, CHD3, CHI3L1, CHL1, CHML, CHN1, CHRD, CHRNA3, CHRNA5, CHST3, CHST8, CHUK, CIMIP1, CKB, CLCN3, CLEC4M, CLHC1, CLIC6, CMTM3, CMTR1, CNR1, CNRIP1, CNTD1, CNTNAP1, COL11A1, COL14A1, COL2A1, COL4A1, COL4A2, COL4A3, COL4A4, COL5A1, COL6A1, COPZ2, CORO2A, CORT, COTL1, COX17, COX7A2L, CPEB1, CPEB3, CPED1, CPNE4, CPNE5, CPXM1, CRAT, CREB3L2, CRISPLD2, CRTC3, CSNK1G2, CSNK1G3, CSRNP1, CSTPP1, CTNND1, CTPS2, CTRC, CTSH, CTSK, CUL4A, CUL7, CXCL8, CXorf38, CYB5R2, CYBC1, CYGB, CYLD, CYP4F2, CYRIA, CYYR1, DAB2, DAG1, DALRD3, DBN1, DCAF13, DCAF4L1, DCAF8L2, DCDC2, DCST2, DCTN2, DCUN1D2, DDAH2, DDB2, DDR1, DDX23, DDX25, DDX5, DDX56, DDX60, DEFB125, DEFB134, DENND2A, DENND2D, DEPDC1, DEXI, DGKH, DHRS13, DLGAP1, DLGAP5, DMD, DNAAF9, DNAI2, DNAJA2, DNAJB4, DNASE1L1, DNMT3B, DOC2A, DOK6, DPH7, DPM3, DPP4, DPYSL3, DRD2, DRG1, DSE, DTL, DTNA, DUOXA2, DUSP12, DUSP22, DYNC1H1, DYNC1LI1, DYNLT2, DYRK2, ECE1, ECEL1, EEF1B2, EFEMP1, EIF3J, EIF5A2, ELAPOR1, ELAVL2, EMC1, EMC2, EML5, EMP3, ENAH, ENKUR, ENTREP3, EPB41L3, EPCAM, EPHB2, ERBB4, ERCC2, ERG28, ERGIC2, ERLIN1, ESYT1, ETFBKMT, ETNK2, EVC2, EXOC6, EXOSC9, EXPH5, EXTL2, EZR, F2, FADS2, FAHD1, FAM114A1, FAM13C, FAM149A, FAM20A, FAM222B, FAM229A, FASN, FBXL2, FBXL7, FBXO46, FBXO9, FBXW4, FCGR2A, FCGR2B, FDXACB1, FER, FER1L5, FGD4, FH, FHIP1B, FHL2, FHL5, FIP1L1, FKBP11, FKBP7, FKRP, FLG2, FLRT3, FLVCR1, FMNL2, FMO1, FMO4, FNBP1, FNDC3B, FNTB, FOXI3, FRMD8, FSHR, FTCDNL1, FUS, FUT9, FYCO1, G3BP1, G3BP2, GABRA2, GABRG1, GAGE1, GAGE12J, GALNT10, GAR1, GASK1B, GATA2, GATA6, GATAD1, GBP1, GBP3, GCOM1, GDI2, GIMAP4, GINS3, GIPC2, GJA1, GLI3, GLIS2, GLS, GLUL, GNG12, GNMT, GNRH2, GNRHR, GOLM2, GPC6, GPD1, GPM6B, GPR160, GPR176, GPR62, GPR63, GPX8, GRB14, GREB1, GRIK1, GRIK3, GRPEL1, GRXCR1, GSDMB, GSTA1, GSTA4, GYG1, H2AC8, H2AJ, H2BC4, H3C3, HACD3, HAP1, HAPLN1, HARS2, HDAC7, HDAC8, HDAC9, HEMGN, HERC2, HEXB, HEXD, HLA-DOB, HLA-DQA2, HMGA1, HMGA2, HMGCL, HMGN4, HNRNPA0, HS2ST1, HSDL2, HSP90AA1, HSPA4, HSPG2, HTRA1, HTT, HUS1B, IARS1, ICE2, IER3IP1, IFI44, IFNA5, IFNB1, IFNLR1, IGDCC4, IGFBPL1, IGSF10, IHO1, IK, IL11RA, IL17REL, IL1A, IMPA1, INA, INHA, INSIG1, IQCJ-SCHIP1, IQSEC3, IRF2, IRX3, ITFG2, ITGA4, ITGA6, ITGA7, ITGB1, ITGB1BP2, ITIH6, ITLN2, ITPA, ITPKB, IVD, JAKMIP2, JAZF1, JCAD, JPH2, JPT1, KANSL1L, KAT6B, KAT7, KBTBD6, KCMF1, KCNA5, KCNJ13, KCNK5, KCNK9, KCNN1, KDM6A, KHNYN, KIAA0753, KIAA1191, KIDINS220, KIF21A, KIF2C, KITLG, KLF13, KLF5, KLF9, KLHL29, KLHL3, KLHL4, KLHL42, KLHL9, KLK7, KLRB1, KLRK1, KMT2A, KRT33B, L3MBTL1, L3MBTL4, LAMA1, LANCL3, LCORL, LDB2, LDLR, LEPROT, LHCGR, LHFPL6, LHX8, LILRB4, LIMCH1, LIMS2, LINGO4, LMNB2, LMOD3, LNX2, LONP2, LOXL1, LPA, LPAR6, LRP12, LRP1B, LRRC14, LRRC31, LRRC8B, LRRN2, LRRN3, LRSAM1, LTBR, LUC7L3, LZTR1, LZTS1, MAGED2, MAGOHB, MAL2, MAML1, MAMLD1, MAP2K3, MAP3K5, MAP7D3, MAPRE2, MARCHF9, MARCKSL1, MASP2, MAT2B, MAU2, MAVS, MBTPS1, MDM2, MED13L, MED17, MED24, MED9, MEDAG, MEF2A, MEGF8, MELK, METTL1, MEX3A, MGARP, MGAT1, MGST3, MIA2, MICAL1, MICU3, MIDN, MINDY1, MIS18BP1, MISFA, MIX23, MLPH, MLXIP, MMGT1, MMRN2, MNS1, MOBP, MORC1, MORC4, MOV10, MPI, MPPED2, MPST, MRPL10, MRPS27, MRPS31, MSH6, MSI2, MSX1, MT-ND5, MT1G, MTAP, MTARC2, MTBP, MTCH1, MTHFD2L, MTHFR, MTMR11, MTTP, MUC16, MYBBP1A, MYBPHL, MYD88, MYL12B, MYL6, MYL9, MYLK2, MYOZ1, N4BP2L2, NAA11, NAALADL2, NAB2, NACAD, NAT8, NBPF15, NCAM1, NCAPD2, NCEH1, NDFIP1, NECAB2, NEDD9, NEFH, NEIL1, NEK1, NEK9, NFE2L2, NFIC, NFKBIE, NIPAL2, NKD2, NKPD1, NMNAT3, NNMT, NOL10, NOL4L, NOL9, NOTCH2, NPAP1, NPEPPS, NPFFR2, NPNT, NPTX2, NPY, NR1D1, NR4A3, NRCAM, NREP, NRM, NRP1, NTM, NTSR1, NUDCD3, NUFIP1, NUFIP2, NUP210L, NUP88, NVL, NXF3, NXPH2, NXT2, OFD1, OPCML, OPN3, OR10G4, OR10G7, OR10G8, OR10S1, OR11L1, OR1A2, OR1G1, OR2AK2, OR51I2, OR52N1, OR56B4, OR6Q1, OR7E24, OSBPL7, OSTN, OTOP1, OVCH1, P2RX4, P2RY12, P2RY2, P3H2, P4HA1, P4HB, PABIR3, PAIP2, PAK1IP1, PAK3, PALM2AKAP2, PAQR8, PARP14, PARP8, PARP9, PATZ1, PCDHGB5, PCMT1, PDLIM3, PDLIM7, PDP2, PDZRN3, PEBP4, PER1, PEX26, PFDN2, PFKP, PFN2, PGAP6, PGLS, PGLYRP1, PGRMC1, PHAF1, PHF11, PHGDH, PHYKPL, PIAS1, PIF1, PIK3R4, PIP4K2B, PITHD1, PITPNB, PKD2, PLAAT3, PLAG1, PLAT, PLEKHA5, PLEKHA6, PLEKHB1, PLEKHG2, PLEKHH2, PLEKHJ1, PLPP5, PLS3, PLSCR1, PLXDC2, PLXNA1, PLXNA2, PLXNB2, PMM2, POGK, POU5F2, PPIL4, PPP1R12B, PPP1R15B, PPP1R2C, PPP1R36, PPP1R7, PPP1R9A, PPP2CA, PRDM1, PRH1, PRKACB, PRKAG2, PRKAR2B, PRKCA, PRNP, PROCR, PROK2, PRR11, PRR3, PRTFDC1, PRUNE2, PSME2, PTEN, PTF1A, PTGER2, PTGIS, PTGR1, PTPN11, PTPN7, PTS, PURA, PUS10, PUS7L, PWWP2B, PXDN, PYCARD, PYGO1, QKI, QSER1, RAB1A, RAB27B, RAB34, RACK1, RAD18, RAD52, RADX, RAF1, RALGAPA2, RALGPS2, RANBP3L, RASAL3, RASL12, RASSF4, RASSF5, RASSF6, RASSF9, RBFA, RBM10, RBM46, RBM5, RBMS1, RBMXL3, RBP1, RCCD1, RCL1, REEP6, RFC3, RFLNB, RFPL2, RGS12, RGS22, RGS8, RHOBTB1, RHOBTB3, RIMKLA, RIMS2, RIMS3, RIMS4, RIT2, RNASE1, RNF125, RNF135, RNF187, RNF2, ROCK2, RPAIN, RPL13A, RPL17, RPL19, RPL21, RPL3, RPL30, RPL34, RPL35A, RPL37A, RPL41, RPL5, RPL6, RPL7L1, RPP25, RPP40, RPRD1A, RPS12, RPS15A, RPS19, RPS25, RPS29, RPS3A, RPS4X, RPS7, RPUSD2, RSPH1, RSPH3, RSPO2, RSU1, RTL10, RUNX1T1, RWDD2B, S100A10, S100A16, SACK1B, SACK1H, SALL4, SAMD9, SARDH, SATB1, SBDS, SCAMP5, SCGN, SCML4, SCNN1D, SCUBE3, SDHAF1, SEC11A, SECTM1, SELENBP1, SELENON, SEMA4A, SEMA6D, SEPTIN2, SERPINA10, SERPINE2, SERPINF1, SETD5, SETD7, SF1, SF3B1, SF3B3, SGMS1, SGO1, SH3BGRL, SH3BP2, SH3BP4, SH3GL2, SH3PXD2A, SHC4, SHISA6, SHTN1, SIGLEC16, SIPA1L2, SIRAL1, SKA1, SKAP2, SKIC3, SLC16A1, SLC16A9, SLC17A1, SLC1A5, SLC23A2, SLC24A1, SLC24A3, SLC25A42, SLC25A5, SLC27A6, SLC2A11, SLC2A7, SLC30A4, SLC35D3, SLC38A1, SLC38A10, SLC39A11, SLC39A8, SLC51A, SLC5A4, SLC6A5, SLC7A1, SLK, SLMAP, SMAD9, SMARCA1, SMARCD3, SMC3, SMIM26, SMKR1, SMPDL3A, SMS, SNCA, SNRNP48, SNX10, SNX19, SNX31, SNX9, SORL1, SOWAHC, SOX4, SPARCL1, SPAST, SPATA18, SPATA3, SPATA31C1, SPATA7, SPC24, SPINK8, SPIRE2, SPOCK3, SPRR2F, SPTLC3, SRF, SRPRB, SRPX2, SRSF12, SRSF3, SRSF5, SRSF7, SSC4D, ST3GAL3, STARD6, STAT3, STIM2, STK11IP, STK36, STK39, STMN1, STRC, STXBP5L, STXBP6, SUGT1, SUN5, SUSD2, SYCE3, SYCN, SYCP2, SYCP2L, SYCP3, SYNDIG1, SYT10, TADA1, TAF1D, TAF5L, TAF9B, TAGAP, TAS2R14, TAS2R20, TAS2R4, TAS2R5, TATDN2, TBC1D19, TBX5, TCF7L1, TCTN1, TDG, TDRD1, TEAD2, TENM4, TESC, TESPA1, TET1, TFAP2C, TGFB1I1, TGFBR3, TGIF2, THAP11, THBS3, THEMIS2, TIA1, TIMP2, TINAGL1, TKTL1, TLE1, TLR3, TLX1, TM4SF20, TM9SF1, TMCO6, TMEFF2, TMEM127, TMEM165, TMEM176A, TMEM176B, TMEM184A, TMEM187, TMEM196, TMEM204, TMEM225, TMEM233, TMEM38A, TMEM43, TMEM45A, TMEM63A, TMEM65, TMSB10, TMSB4X, TMTC1, TNFRSF10D, TNNI3, TOB1, TOMM34, TOP3A, TOR1AIP1, TOR1B, TPCN1, TPCN2, TPM2, TRABD2A, TRAF3IP3, TRDMT1, TRERF1, TRIB2, TRIM13, TRIM16, TRIM22, TRIM25, TRIM27, TRIM4, TRIM75, TRIOBP, TRIP6, TRMT6, TRPC1, TRPC3, TSLIG2, TSPAN31, TTC1, TTC14, TTC8, TTLL3, TTLL7, TUBA1A, TUBB, TUBGCP6, TUG1, TUT4, TVP23A, TWIST1, TYW2, UBE2E2, UBE2G2, UBE2J1, UBE2Q1, UBL3, UBR1, UCP2, UEVLD, UGDH, ULBP2, ULBP3, ULK4, UNC13C, UPF3B, UQCC5, UROD, USP13, USP20, USP40, UTP3, UTRN, VAPB, VASH1, VASH2, VEGFA, VEZT, VKORC1, VPS36, VRK1, VRTN, VWA7, WBP2NL, WDFY1, WDR41, WDR43, WDR45, WDR76, WEE1, WNT9B, WSB1, ZBED11, ZBED4, ZBTB9, ZC2HC1A, ZC3H12B, ZDHHC16, ZDHHC19, ZEB2, ZFAND3, ZFAND4, ZFC3H1, ZFHX2, ZFP3, ZKSCAN1, ZMAT1, ZMYM3, ZNF12, ZNF135, ZNF154, ZNF169, ZNF175, ZNF215, ZNF229, ZNF234, ZNF254, ZNF267, ZNF280C, ZNF282, ZNF292, ZNF322, ZNF331, ZNF334, ZNF345, ZNF397, ZNF414, ZNF429, ZNF431, ZNF445, ZNF454, ZNF491, ZNF506, ZNF512, ZNF563, ZNF585B, ZNF616, ZNF66, ZNF674, ZNF680, ZNF688, ZNF700, ZNF708, ZNF727, ZNF780B, ZNF782, ZNF787, ZNF791, ZNF805, ZNF830, ZNF839, ZNF93, ZNRD2, ZNRF3, ZSWIM5, ZUP1, ZZZ3
Column: 41467_2024_51185_MOESM6_ESM.xlsx-SU_4C-adult_primordial_vs_primary_set_2

Genes (909): AATF, ABCC3, ABCD1, ABHD3, ABI3BP, ABO, ACAD9, ACAP1, ACCS, ACOXL, ACP3, ACSL4, ACTG2, ADA2, ADAM21, ADAMTS12, ADAMTS8, ADGRE5, ADGRL4, ADI1, ADORA2B, AFF1, AFG2B, AGBL1, AJAP1, AKAP9, AKR1C3, ALDH7A1, ALOX5, AMPD2, AMPD3, ANKIB1, ANKRD46, ANLN, ANO6, ANXA2, ANXA7, AP2A2, APAF1, APOL4, APRT, ARCN1, ARGLU1, ARHGAP21, ARHGAP24, ARHGAP5, ARHGEF15, ARHGEF2, ARHGEF28, ARID5B, ARMCX1, ARMCX4, ARPC2, ARPP19, ARSA, ARSD, ARX, ASH1L, ASIC1, ATG7, ATP1A1, ATP5IF1, ATP6V0A4, ATP6V1D, ATP6V1E2, ATP8B2, ATRAID, ATRX, AXL, B2M, B3GALT2, B3GNT6, B3GNT7, BCAT1, BEX3, BEX5, BHLHE22, BICD1, BMP4, BMPR2, BMX, BRCC3, BRDT, BRIX1, BSN, BTC, BUB3, C11orf65, C11orf86, C1orf115, C1orf122, C1orf141, C5, C5orf47, C6orf62, C9orf40, CA10, CACHD1, CADM1, CALD1, CALHM2, CASP8, CAST, CAV1, CBFA2T2, CBLN3, CCDC102A, CCDC125, CCDC126, CCDC152, CCDC59, CCDC69, CCDC8, CCDC83, CCDC88C, CCL8, CCR9, CD164, CD200, CD300LB, CD36, CDC42BPB, CDCA7L, CDH17, CFAP144, CFD, CFI, CFLAR, CHCHD4, CHD3, CHGB, CHL1, CHN1, CHRND, CHST3, CHST8, CHUK, CILP, CIRSR, CKMT1B, CLDN17, CLDN8, CLEC12B, CLHC1, CLIC6, CLSPN, CLYBL, CMTM3, CMTR1, CNGA1, CNPY4, CNRIP1, CNTN6, COL14A1, COL2A1, COL4A1, COL4A2, COL6A1, COPZ2, COQ2, COQ9, CORO2A, COX17, COX7A2L, CPEB1, CPED1, CPNE4, CPXM1, CRAT, CRBN, CRTC3, CSAD, CSE1L, CSNK1G2, CSRNP1, CT55, CTCFL, CTNNA1, CTNND1, CTPS2, CTSH, CTSK, CTTN, CTTNBP2, CTXN2, CXCL8, CYB561D1, CYBC1, CYGB, CYLC1, CYP11A1, CYP4A22, CYP4F2, CYRIA, CYSLTR1, CYSRT1, DAB2, DALRD3, DBH, DBN1, DCAF8L2, DCC, DCDC2, DCHS1, DDB2, DDX4, DDX60, DENND4A, DGKH, DLG3, DLGAP1, DLGAP5, DLK2, DMRT1, DNAAF9, DNAI2, DNAJA2, DNASE1L1, DNMT3B, DOC2A, DOC2B, DPH7, DPP4, DPP6, DPYSL3, DRG1, DSTYK, DTL, DUS4L, DUSP22, DYNC1LI1, E2F8, ECE1, EFHC2, EIF5A2, ELAPOR1, EMC2, EMP3, EN2, EPB41L3, EPCAM, EPS8L3, EPX, ERAS, ERG28, ERLIN1, ERLN, ERV3-1, ESCO2, ETFBKMT, ETV2, EXPH5, EXTL2, EZR, FADS2, FAHD1, FAM117B, FAM161B, FAM184A, FAM20A, FAM222B, FAM229A, FASN, FBN2, FBXL16, FBXL2, FBXL7, FCN3, FGF10, FHL2, FKBP7, FLRT3, FLVCR1, FMNL2, FMO1, FMO4, FNDC3B, FNTB, FOSL2, FOXD1, FOXR1, FSHR, G3BP2, G6PC2, GABRA2, GABRG1, GAGE12J, GAL3ST3, GALNT10, GAR1, GASK1B, GATA6, GATAD1, GBP1, GBP3, GDI2, GIMAP4, GIPC2, GJA1, GJB2, GKN2, GLI3, GLIS1, GLYATL1, GNRH2, GNRHR, GPM6B, GPR63, GPX8, GRAMD1B, GRIK3, GRPEL1, GRXCR1, GSTA1, GSTA3, GSTA4, GYG1, H2AJ, H2AZ1, H2BC4, HACD3, HAO2, HAP1, HAPLN1, HDAC10, HDAC7, HDAC8, HDAC9, HEMK1, HERC2, HEXB, HK1, HLA-DRB5, HLTF, HMGA1, HMGA2, HNMT, HOXA4, HOXB6, HSD17B1, HSPA4, HSPG2, HTRA1, ICE2, IFI44, IFNA5, IFNB1, IFNLR1, IGDCC3, IGDCC4, IGFBPL1, IGSF10, IL11RA, IL18R1, IL32, ILK, ILKAP, INHA, INSIG1, INSYN2B, INTS4, IPO13, IQCB1, IQCJ-SCHIP1, IQSEC3, IRF2BP2, ITFG2, ITGA2, ITGA6, ITGB1, ITGB2, ITIH3, ITPA, IVD, JAKMIP2, JAZF1, JCAD, JPH2, KANSL1L, KAZALD1, KBTBD12, KCMF1, KCNA4, KCNJ13, KCNK5, KCNK9, KCTD6, KEL, KHK, KHNYN, KIAA0753, KIAA1210, KIDINS220, KIF21A, KIZ, KLHL3, KLHL33, KLHL42, KLHL9, KLRB1, KLRK1, KMT2A, L3MBTL4, LACTB2, LAMA1, LDB2, LDHAL6A, LDLR, LGR4, LILRB4, LIMCH1, LIMS2, LMNB2, LMOD3, LNX2, LONP2, LOXL1, LOXL2, LPA, LPP, LRATD2, LRCH2, LRFN2, LRP12, LRP4, LRRC19, LRRC25, LRRC32, LRRC8B, LRRN3, LTB4R, LTBR, LUC7L, LUC7L3, LZTS1, MAGED2, MAJIN, MAL2, MAML1, MAP2K3, MAP3K5, MAPK6, MARCHF9, MARCKSL1, MAVS, MC4R, MCTP1, MED13L, MED17, MED19, MED24, MED31, MED9, MEDAG, MEF2A, MEFV, MEGF8, MEX3A, MGARP, MGAT1, MGST3, MIA2, MICU3, MIDN, MLXIP, MMGT1, MMP11, MMRN2, MOGS, MORC1, MORC4, MOV10, MPI, MPPED2, MRLN, MRPL10, MRPS2, MSI2, MSX1, MTAP, MTCH1, MTHFD2L, MTMR11, MTTP, MUC1, MXRA7, MYBPHL, MYCN, MYD88, MYL12B, MYL6, MYLK3, N4BP2L2, NAALAD2, NAALADL2, NAP1L2, NAPG, NBDY, NCAPD2, NCCRP1, NDC80, NDST3, NDUFAF3, NECTIN2, NEDD9, NEIL1, NEK9, NEMF, NFE2L2, NKPD1, NME2, NMRK1, NOD2, NOTCH2, NPAP1, NPAS1, NPBWR1, NPEPPS, NPHP1, NPNT, NR1D1, NR4A3, NRIP3, NRM, NTM, NUFIP1, NUP88, NUTF2, NVL, NXPH2, OFD1, OPN3, OR10G4, OR10G7, OR11L1, OR1D2, OR1K1, OR2A5, OR51B2, OR52I1, OSBPL7, OSBPL9, OVCH1, OVGP1, OXLD1, P2RX4, P2RY12, P3H2, P3H4, P4HB, PACSIN1, PAK3, PAN3, PARP8, PARP9, PATZ1, PCDHGA1, PCDHGB5, PCMT1, PCYOX1, PDE12, PDE2A, PDE8A, PDK4, PDLIM3, PDP2, PDZRN3, PEBP4, PENK, PFN2, PGAP6, PGC, PGM1, PHACTR2, PHF11, PHGDH, PHYHD1, PIF1, PIK3IP1, PKIA, PLA2G12A, PLA2G1B, PLAAT3, PLBD1, PLD4, PLEKHA5, PLEKHA6, PLEKHB1, PLEKHG2, PLIN5, PLS3, PLSCR1, PLSCR2, PLXDC2, POLR3F, POM121L2, POPDC1, POU5F2, PPM1F, PPP1R12B, PPP1R13L, PPP1R36, PPP1R9A, PPP2CA, PPP4R2, PRCP, PRDM15, PRG4, PRKAG2, PRKAR2B, PRND, PROCA1, PROK2, PRR7, PRSS35, PRSS54, PRTFDC1, PTF1A, PTGER2, PTPN11, PTPN7, PTS, PURA, PWWP2B, PYCARD, RAB27B, RAB34, RAB40B, RACK1, RAD52, RAF1, RALGAPA2, RAPGEF3, RASL12, RASSF5, RASSF6, RBM46, RBM5, RBMX, RBMXL3, RBP1, RCCD1, RCL1, RDH13, REEP6, REST, RFC3, RFLNB, RFTN2, RGS12, RGS8, RHCE, RHOBTB1, RHOBTB3, RIMS2, RIT2, RNASE1, RNASE3, RNF125, RNF135, RNF20, RNPEP, ROCK2, ROM1, RPL17, RPL7L1, RPP25, RPS15A, RPS29, RSPH3, RSU1, RUFY4, RUNX1T1, S100A10, S100A11, SALL4, SATB1, SCAMP5, SCG5, SCUBE3, SDHAF1, SEC11A, SEC22C, SECTM1, SEL1L3, SELENBP1, SELENON, SEMA4G, SEMA7A, SEPTIN2, SERPINA10, SERPINE1, SERPINH1, SETD5, SETD7, SGO1, SH2D3C, SH3BGRL, SH3BP4, SH3GL2, SH3PXD2A, SHC4, SIGLEC16, SIPA1L2, SLC15A1, SLC15A5, SLC16A1, SLC16A9, SLC1A5, SLC22A11, SLC23A2, SLC23A3, SLC24A1, SLC24A3, SLC24A5, SLC25A5, SLC27A6, SLC2A14, SLC35A3, SLC38A1, SLC38A10, SLC39A8, SLC49A3, SLC60A2, SLC68A1, SLK, SLMAP, SMARCA1, SMC3, SMCO3, SMKR1, SMS, SNRNP48, SNX10, SNX19, SORL1, SOWAHB, SOX12, SOX4, SPARC, SPATA3, SPATA7, SPN, SPO11, SPOCK3, SPRR2F, SRPX2, SRSF10, SRSF12, SRSF3, SRSF7, SSC4D, ST3GAL3, STARD9, STAU1, STIM2, STK11IP, STK36, STYK1, SUOX, SUSD2, SYCN, SYCP2, SYCP3, SYNDIG1, SYT11, TACC1, TADA1, TAF9B, TAFA1, TAS2R10, TAS2R4, TBC1D19, TCEA3, TCTN1, TDRD1, TENM4, TET1, TEX13B, TEX46, TFAP2C, TFF3, TIA1, TIMP2, TKTL1, TLR10, TLR3, TM7SF3, TMCO6, TMEFF2, TMEM176A, TMEM176B, TMEM184A, TMEM225, TMEM233, TMEM271, TMEM43, TMEM45A, TMEM65, TMEM79, TMOD4, TMSB10, TMSB4X, TMTC1, TNFRSF10D, TNFRSF1B, TNIK, TNNT2, TOB1, TOP3A, TOR1AIP1, TP53TG5, TPCN1, TRABD2A, TRAPPC5, TRDMT1, TREX2, TRIM16, TRIM25, TRIM27, TRIM4, TRIM75, TRIOBP, TRPC1, TRPM8, TSEN15, TSLIG2, TSPAN3, TSPAN31, TTC14, TTK, TTLL3, TUBA1A, TUBB, TWIST1, TXNDC16, TYRO3, TYW3, UBE2E2, UBE2G2, UBE2L6, UBE2Q1, UBQLNL, UCP2, UEVLD, UGDH, ULBP2, ULBP3, ULK4, UNC13C, UPF3B, USP13, UTRN, VASH1, VASN, VEZT, VPS35L, VRK1, VRTN, VWA7, WBP2NL, WDR17, WDR43, WDR45, WDR45B, WDR6, WDR76, WDR83OS, WEE1, WNT9B, WSB1, WWOX, ZBED11, ZBED5, ZEB2, ZIC1, ZKSCAN1, ZMAT1, ZMYM3, ZNF12, ZNF135, ZNF157, ZNF169, ZNF175, ZNF267, ZNF268, ZNF280C, ZNF292, ZNF331, ZNF491, ZNF517, ZNF569, ZNF585B, ZNF655, ZNF66, ZNF660, ZNF674, ZNF680, ZNF700, ZNF708, ZNF780B, ZNF787, ZNF831, ZNF839, ZNRD2, ZNRF3, ZPBP, ZSWIM5, ZZZ3
Column: 41467_2024_51185_MOESM6_ESM.xlsx-SU_4C-adult_primordial_vs_primary_set_3

Genes (880): A3GALT2, ABCA5, ABCA6, ABHD18, ACE, ACKR2, ACO1, ACOT6, ACOXL, ACP3, ACSF3, ACSL4, ACSM3, ACVR2B, ADA2, ADAM21, ADAMTS12, ADAMTS16, ADAP2, ADGRE5, ADGRL2, ADI1, ADRA1D, ADRB2, AFTPH, AGO1, AGTR2, AIFM2, AKR1C3, AKT2, ALKBH1, ALOX5, ALPK1, AMHR2, AMIGO2, AMPD2, AMPD3, ANK2, ANKIB1, ANKRD36B, ANXA2, ANXA4, ANXA7, APAF1, APPL2, APRT, ARGLU1, ARHGAP21, ARHGAP31, ARHGAP5, ARHGEF17, ARHGEF2, ARID5B, ARL4C, ARMCX4, ARPC2, ARPP21, ARSA, ARX, AS3MT, ASB7, ASCC3, ASIC1, ATF7, ATM, ATP1A1, ATP2B1, AVIL, AXL, B3GALT5, B3GNT7, B3GNT9, BAZ1A, BCAT1, BICD1, BIRC7, BLVRB, BMP4, BMP5, BMPR2, BMX, BRCC3, BRDT, BRIX1, BSN, BSND, BTC, BTN3A1, BTN3A3, BUB3, C10orf120, C11orf65, C11orf68, C16orf90, C17orf100, C1orf167, C5, C5orf15, C8orf58, CA9, CABLES2, CACHD1, CACNA1G, CALHM2, CAMK2N2, CAPN14, CASP8, CAT, CBLN3, CCDC125, CCDC152, CCDC172, CCDC59, CCDC69, CCDC8, CCIN, CCL26, CCL4L2, CCND2, CD164, CD276, CD300LG, CD36, CDCA7, CDH11, CDH17, CDK4, CDYL, CELA2B, CENPS, CENPVL3, CEP128, CERS5, CFH, CFLAR, CHCHD4, CHD3, CHI3L1, CHL1, CHRD, CHRNA3, CHST3, CHST8, CHUK, CIITA, CKMT1B, CLEC12B, CLEC4M, CLHC1, CLIC6, CLSPN, CMTR1, CNPY4, CNRIP1, COL14A1, COL4A1, COL4A2, COL4A3, COL6A1, COMMD10, COMMD8, COPG2, COPZ2, COQ2, COQ9, CORO2A, COX17, CPAMD8, CPLX2, CRAT, CRTC3, CSNK1G2, CSRNP1, CSTPP1, CTNND1, CTPS2, CTSH, CTSK, CWC25, CYB561D1, CYP11A1, CYP4A11, CYSRT1, DACH2, DBN1, DBP, DBT, DCAF4L1, DCLK3, DCX, DDB2, DDR2, DDX60, DENND2C, DENND2D, DENND4A, DEXI, DGKH, DHH, DIO3, DIS3, DIXDC1, DLGAP1, DLGAP5, DNAAF9, DNAJA2, DNAJB4, DNASE1, DNASE1L1, DOC2A, DPH7, DPM3, DPP4, DPP6, DPYS, DPYSL3, DRC1, DRC8, DRG1, DSTYK, DUS2, DYNC1LI1, DYNC2I2, E2F8, EAPP, ECHDC2, ECM1, EFHC2, EHD1, EIF3J, ELAC1, ELAPOR1, ELAVL2, EMC2, EMP3, EN2, ENPEP, ENPP6, ENTPD7, ENTREP3, EPCAM, EPHX2, EPN3, ERBB4, ERG28, ERV3-1, ERVMER34-1, ESYT1, ETNK2, EVI2B, EXOC6B, EXPH5, EXTL2, F2RL3, F8, FADS2, FAM114A1, FAM117B, FAM20A, FAM222B, FANCD2, FATE1, FBXL7, FBXW5, FCN3, FEM1B, FH, FHAD1, FKBP10, FKBP7, FKTN, FLRT3, FMNL2, FNDC3B, FNTB, FOXI3, FSHR, FTCDNL1, FUBP3, GABRA2, GABRG1, GAGE12J, GASK1B, GATA2, GATAD1, GBP1, GBP3, GDF6, GDI2, GFRAL, GIMAP4, GJA1, GJB2, GLI3, GLIS1, GLIS2, GLMN, GLYATL1, GNRH2, GNRHR, GOLGA4, GOLM2, GPKOW, GPM6B, GPR176, GPX8, GREB1L, GRIK3, GRK6, GRPEL1, GSTA4, GSTM2, GTSF1, GYG1, H2AC8, H2AJ, HBS1L, HCAR2, HDAC7, HEMK1, HERC2, HEXB, HINFP, HLA-DRB5, HLTF, HMGA1, HMGA2, HNMT, HPRT1, HSP90AA1, HSPA4, HSPG2, HTATSF1, HTRA1, IFI44, IFNB1, IFRD2, IGFBPL1, IK, IL11RA, IL17C, IL18R1, IL1A, IL1R2, IL22RA2, IL32, IL7R, ILK, ING3, INHA, INSIG1, IQCJ-SCHIP1, IQSEC3, IRAK4, IRF2, IRX3, ITFG2, ITGA6, ITGA7, ITGB1, ITGB2, ITLN2, ITPA, IVD, JAZF1, JCAD, KANSL1L, KBTBD6, KCMF1, KCNG1, KCNJ13, KCNK5, KCTD16, KCTD8, KHNYN, KIAA0319L, KIAA1191, KIDINS220, KIF11, KIF21A, KL, KLHL14, KLHL3, KLHL42, KLHL9, KMO, KMT2A, KRT5, L3MBTL4, LAMA1, LARP4B, LCP1, LDLR, LEFTY2, LGR4, LGR6, LIMCH1, LIMS1, LINGO4, LONP2, LOXL1, LRP4, LRRC14, LRRC8B, LRRC8C, LRRN2, LRRN4CL, LRSAM1, LTBR, LUC7L3, LYG1, LZTS1, MAFB, MAGED2, MAJIN, MAML1, MANSC4, MARCHF9, MASP2, MCEE, MCHR1, MCIDAS, MED13L, MED17, MED19, MED24, MED31, MED9, MEDAG, MEGF8, METTL1, MGARP, MGST3, MIA, MICU3, MIDN, MLXIP, MMRN2, MNS1, MORC1, MORC4, MPI, MPPED2, MPST, MROH5, MRPS31, MS4A6A, MSL3, MSX1, MTAP, MTCH1, MTHFD2L, MTMR11, MTTP, MYBPC1, MYBPHL, MYCN, MYL12B, MYLK3, MYMX, MYOZ1, N4BP2L2, NAE1, NBPF14, NEDD9, NFATC4, NIPAL2, NIPBL, NKAIN1, NKPD1, NLGN3, NME2, NME6, NMNAT2, NOL4L, NOTCH2, NPAS2, NPAS3, NPIPB11, NPNT, NR0B1, NR4A3, NRIP3, NRL, NRP1, NUFIP1, NUP62CL, NUTF2, NUTM2D, NVL, OCM2, ODAD4, ODF2, OPN3, OR10G4, OR10G7, OR11L1, OR1A2, OR2H2, OR56B4, OR7E24, OR8U3, OSBPL7, OSBPL9, OXLD1, P2RX4, P3H4, P4HA1, P4HB, PABPC1L2B, PACSIN1, PAIP1, PAK1IP1, PAK3, PALM2AKAP2, PAN2, PARP8, PARP9, PATZ1, PCMT1, PCP4, PCYOX1, PDE8A, PDGFB, PDLIM3, PDLIM7, PDP2, PDZD9, PELP1, PEX11G, PGAP6, PHAF1, PHF11, PHGDH, PIF1, PIK3IP1, PIP4K2B, PITHD1, PKIA, PLAAT3, PLAG1, PLAT, PLCD3, PLEKHA6, PLEKHG2, PLEKHJ1, PLIN2, PLIN5, PLS3, PLSCR1, PLXDC2, PNP, POGK, POLR3G, POMGNT1, POPDC1, PPP1R12B, PPP1R15B, PPP1R1B, PPP1R36, PPP1R42, PPP1R9A, PPP2CA, PRAM1, PRKAG2, PROCA1, PROK2, PRSS35, PRSS36, PRTFDC1, PTAR1, PTGER2, PTGS1, PTPN7, PTPRJ, PURA, PWWP2B, PXT1, PYCARD, RAB34, RAB39A, RAB3C, RACK1, RAD52, RALGAPA2, RAPGEF3, RASSF4, RASSF5, RASSF9, RBFA, RBM5, RBMXL3, RBP1, RBP7, RCL1, REEP6, REST, RFLNB, RFTN2, RFX5, RGS12, RGS20, RGS8, RHOBTB1, RILPL2, RIMS2, RIT2, RNASE1, RNF135, RNF187, RNF2, RNF217, RNF34, RNPEP, ROCK2, RPF2, RPL13A, RPL30, RPL41, RPL7L1, RPP25, RPP25L, RPP40, RPS15A, RPS29, RPUSD2, RSL1D1, RSPH3, RSPO2, RUFY3, RUNX1T1, S100A10, S100A2, SACK1B, SACK1C, SACK1G, SALL4, SCAMP5, SCGN, SDHAF1, SEL1L3, SELENBP1, SELENON, SEMA4G, SEMA6D, SEPTIN2, SERPINA7, SETD5, SETD7, SFR1, SFXN3, SGO1, SH2B1, SH3BP2, SH3BP4, SH3PXD2A, SHBG, SHC4, SIAH3, SIGLEC16, SIPA1L2, SIRAL1, SKA1, SLC15A1, SLC15A5, SLC16A1, SLC16A9, SLC1A5, SLC22A4, SLC22A8, SLC23A2, SLC25A18, SLC25A42, SLC25A5, SLC27A6, SLC2A11, SLC37A4, SLC38A1, SLC38A10, SLC39A14, SLC41A2, SLC44A5, SLC51A, SLC68A1, SLC7A3, SLFN11, SLFN13, SLITRK4, SLMAP, SMAD3, SMARCA1, SMC1A, SMKR1, SMS, SNCA, SNCG, SNX19, SORL1, SOWAHB, SOX4, SPAG8, SPATA7, SPC24, SPOP, SPRR2E, SPRYD4, SPTLC3, SRF, SRPK3, SRPX2, SRR, SRSF10, SRSF12, SRSF3, SRSF7, SSC4D, ST3GAL3, STARD8, STAT1, STK11IP, STK36, STK39, STRA8, STRC, STRIP1, STUM, SYCN, SYCP2, SYCP3, SYNC, SYNDIG1, SYNE1, SYNGR4, SYT10, SYT11, TACC1, TAF5L, TAFA1, TARBP2, TAS2R10, TBC1D19, TDRD1, TEAD2, TENM4, TET1, TGFB1I1, THAP12, THAP3, THEM4, THEMIS2, THY1, TIMM9, TIPE2, TKTL1, TLCD3B, TLK1, TLR3, TM7SF2, TMCO6, TMEFF2, TMEM176A, TMEM184A, TMEM225, TMEM233, TMEM38A, TMEM40, TMEM45A, TMEM70, TMTC1, TNFAIP2, TNFRSF1A, TNR, TOP3A, TOR1AIP1, TPM2, TRABD2A, TRAPPC5, TRDMT1, TRIM16, TRIM22, TRIM25, TRIM27, TRIM4, TRIR, TRPC1, TSEN15, TSGA10, TSKS, TSLP, TSPAN3, TSPAN31, TSPO, TTC1, TTC14, TTC34, TTC8, TTLL3, TUBA1A, TUBB, TUNAR, TUT1, TXK, TYRO3, TYRP1, UBE2G2, UBE2J1, UBE2L6, UBE2Q1, UBL3, UCP1, UCP2, UEVLD, UGT3A1, UGT3A2, ULBP2, ULBP3, ULK4, UNC13C, UPF3B, UPP1, UROD, USE1, UTRN, UTS2B, VASH2, VASN, VAV3, VEZF1, VEZT, VPS51, VRK1, VWA7, WDR17, WDR43, WDR45, WDR76, WEE1, WLS, WNT11, WSB1, ZBED11, ZBED8, ZBTB10, ZC3H12B, ZC3HAV1L, ZDHHC23, ZFP3, ZKSCAN1, ZKSCAN7, ZMAT1, ZMYM3, ZNF12, ZNF135, ZNF160, ZNF169, ZNF175, ZNF280C, ZNF292, ZNF32, ZNF331, ZNF334, ZNF414, ZNF454, ZNF483, ZNF491, ZNF585B, ZNF655, ZNF66, ZNF675, ZNF700, ZNF708, ZNF746, ZNF780B, ZNF787, ZNF791, ZNF805, ZNF831, ZNRD2, ZNRF3, ZZZ3
Column: 41467_2024_51185_MOESM6_ESM.xlsx-SU_4C-adult_primordial_vs_primary_set_4

Paper: PMC11339373 (part 6 of 11)
